Source: Rummagene, which extracts columns of genes from supplementary tables. Genes are given as human symbols even where the study used another organism, and not in the table's order.

Genes (25): ARHGEF18, KIF1B, CTSW, UPP1, MYBL1, IL10RA, H2BC5, RAB13, LANCL1, MGST1, RPS6KA5, KLRF1, FCER1A, CLEC5A, EIF2A, CACNA2D3, LHFPL2, NARF, HMGN3, ARL4A, RTN1, HDAC4, UNC5CL, SYN2, DUSP3
Column: 12879_2022_Article_7056.nxml--Symbol
Caption: After reducing data dimensions, a total of **2**  28 differentially expressed mRNAs after reducing data dimensionsDUSP3HIST1H2BDMGST1RAB13SYN2UPP1HIST1H2BEHDAC4ARL4ALHFPL2KIF1BCLEC5ANARFECRPWDFY3-AS2CTSWFCER1AIL10RAMYBL1RTN1RPS6KA5HMGN3LANCL1ARHGEF18KLRF1CACNA2D3EIF2AUNC5CL

Genes (805): CD1C, LMO2, STK3, SLA, ZNF419, RAB27A, SLC41A3, GNA15, URI1, FAM20A, CFAP97, GRAMD1C, ZNF337, TPD52, THOC1, TBP, GRAMD1A, ARL4C, PFKFB2, HNRNPA0, MAP4K1, ZFP82, VSIG1, CYP2U1, S100P, UGCG, KCNE1, NT5DC1, FAM110B, PLXDC1, DDX18, TMEM109, ZZZ3, HLA-DPA1, CHIC1, CD82, SIRPG, ZDHHC21, TRIM25, ITGAM, LIMK2, ARHGAP5, FCER1A, MAN1C1, BBS2, WDFY3, COQ10A, LETMD1, CAMKK2, CYB5R1, PLEKHO2, CDC25B, NELL2, KLRB1, ATP6V0E2, GCC2, LYRM7, IL18RAP, AGFG1, PRKACB, CRY1, MGAM, RTN3, KLRG1, GPATCH11, ZNF331, USB1, GPR84, ZNF266, LY9, MACROD2, NCF4, HK2, EEF2, SLAMF6, PROK2, DCAF17, RETN, TRAF5, UBAP1, TMEM203, MBLAC2, LRRN3, ST6GALNAC3, IFITM3, MTX1, TMEM120A, H3C8, PIK3CB, ARL4A, MAP2K6, KPNA5, CD63, RNASE2, EML6, TBC1D2, SH2D1A, ZDHHC3, TP53I3, STMN3, TARS3, BOD1, XCL1, BIRC3, RAB7A, WIPI1, KLHL3, EBAG9, DENND2D, LRATD2, SH3GLB1, CDA, CTSD, IMPDH1, PPM1N, FCER1G, IL10RA, ACKR3, CFLAR, TLR5, UBTD1, NDFIP2, ACTR1A, TMUB2, CCDC50, KIAA1671, CD59, LRRFIP2, ADAM9, SCFD2, LRIG2, NSUN7, DYSF, SORT1, BCAS4, HDAC4, MS4A1, IL27RA, EXOSC4, GADD45A, PADI4, RBM4, H2AC14, BATF, CD27, TOM1, NFE2, ZNF83, HK3, MAPK14, RORA, EXOC6, GCFC2, DIPK1A, KMT5A, ZC3H12D, SULT1B1, RBM47, IRAK3, BTAF1, ZBTB33, DNAJC5, ETS1, ECI2, OSBPL3, ZNF84, GYG1, CTDSPL2, TDRD9, MAP1LC3B, ATP11B, ZNF664, GLT1D1, TLR8, TFE3, GARRE1, IKZF2, CKAP4, RHOG, RPS6KA5, PJA1, CASD1, KLRD1, IL1R2, ITK, CDKN2D, PPP1R3D, ZNF831, MYBL1, TRMT11, GAPDH, VPS51, ST3GAL2, GNS, RUFY3, FAR2, HMCES, HCK, H2BC9, PKIA, NCR3, CREBL2, BST1, FGD4, HP, G0S2, CYSTM1, BASP1, ATP6V0D1, SERPINB1, PNPLA1, RBM26, LDLR, IL10RB, ZNF248, PPP3CC, GCLM, LMNB1, WSB1, PFKFB4, ZBTB25, CMTM4, BCL2A1, TASP1, TRIB2, STAT3, JADE2, H2BC12, N4BP2L1, OSCAR, ZBTB4, CD247, RTN1, ZNF382, FLOT1, TRIM32, VNN1, DNAJC24, JUNB, CDC42EP3, CLEC2D, CCR6, SAMD3, ZNF571, ZFP3, TMT1B, ABHD15, TBC1D4, ATXN10, ARG1, EVL, PYGL, MGST1, ZAP70, PHF10, DDAH2, ENPP5, TSHZ1, IL7R, ZDHHC19, PGLYRP1, PELO, AGK, ACADSB, TIMP2, RALGAPA2, MAK16, BCL6, SH3YL1, MAFG, TGFBR3, MEF2C, WDR75, SAMSN1, CAAP1, EIF2AK3, MCEMP1, PATZ1, ATP6V1C1, PLIN3, SCPEP1, ENOSF1, DCTN2, SLC22A4, RAB30, MPRIP, AGTRAP, FHIP1B, DET1, YIPF1, SOCS3, NOG, OSM, SLC66A3, NBDY, SLC26A8, ARL11, DDHD2, LDHA, ZBTB5, RPL23A, SLC16A10, GRN, CCL28, ARL14EP, PHC1, PTPN4, ATXN1, PFKFB3, SIRPD, GALNT12, TARBP1, FMNL3, SBK1, GCSAM, GNG5, CHMP7, PRKACA, TBC1D9, LILRA5, EIF3F, KIAA0930, HMGN4, UBE2Q2, ZNF420, QRSL1, LILRB3, ANO10, FOSL2, PAQR8, MAGEH1, SLC11A1, B4GALT5, PITPNC1, TIAM1, LATS2, SLC2A3, BACH2, MEGF6, AMIGO1, DGAT2, ZXDB, LCK, MEAF6, LRPPRC, JAK3, CEACAM4, KLF12, ARMCX5, MLLT11, H2BC5, GPR18, SIGLEC5, CEACAM8, TLR2, TC2N, CD160, MARCKS, LILRB1, CCNL2, PTGDR, ADM, PRKCH, C5AR1, DIS3L2, ABHD10, TMEM243, ZNF253, RBPJ, MTF1, DENND4C, GATA3, ZNF146, MPHOSPH10, ZNF26, QSOX1, RFX5, SERPINA1, RFX7, IL10, KLRF1, FKBP5, PRAG1, TNFRSF25, SLC7A6, MARCKSL1, IFITM2, PSTPIP2, HLA-DPB1, DRAM1, RAB3D, BLNK, NIBAN1, CD177, CPD, PLEKHA1, RASGRP1, SLC4A7, CXXC5, VPS9D1, SEMA4A, HEBP2, SHKBP1, CD96, HVCN1, HGF, OXCT1, MDFIC, GAS7, PGRMC2, PADI2, NSMCE3, KLF7, SNX3, PLSCR1, IGSF6, NIPA1, IL17RA, PUM2, FCMR, FES, CEBPA, TSPAN3, ATP11A, TCN1, ZNF506, CREBZF, PLBD1, FAM117B, DUSP3, CLEC4D, ATP8B2, DOK3, RAB31, SLPI, NDST2, POGLUT1, SHQ1, EXTL2, HLA-DRA, SIPA1L2, RPUSD2, PLCXD2, FBL, TSHZ3, RFTN1, CEACAM3, PTCH1, TTC39B, ZNF600, CHD6, ST6GAL1, RPL15, DENND11, CCPG1, USP45, TOX, ATP9A, CBX7, ARHGEF9, VPS13A, MSRB1, UHRF2, NQO2, EPHX2, OLAH, MBOAT2, TMEM263, ACSL1, THAP12, AKAP11, CYP1B1, CD55, MALT1, ANKRD22, NFIL3, MS4A4A, SPOCK2, LILRA6, PCSK5, CAMK4, CEACAM1, ITM2A, LIPT1, FASTKD2, STK39, ODF2L, UPF3A, TSPYL1, CTSW, CARD6, LIN7A, SSBP2, TMEM42, GOLGA8A, H1-2, SPTLC2, NUP35, ENTPD7, UPP1, PDLIM7, NARF, ZNF121, GNLY, ZNF570, ELP2, RTL6, CAPG, MRPS30, GSPT2, C5orf63, KREMEN1, B3GNT5, ESYT1, LEF1, PCYOX1L, UST, THEMIS, XPO4, SYN2, PRKCD, MMP8, ATF7, RNF115, TRAT1, FYN, PPP1R2, PEX3, C3AR1, PLP2, CR1, ACER3, AQP9, SMYD2, NCOR2, EIF4G3, TRMT61B, HMGN3, HIBADH, S100A9, LRG1, ZNF540, ZNF706, COLGALT1, DHRS3, ERMP1, FTL, GZMK, PYHIN1, DYRK2, TSEN54, RAB10, IFNGR1, SLC36A1, RRAGD, CEBPD, RAB20, TXN, LDLRAP1, CA4, MCTP2, JMJD6, SERINC5, LCN2, PARP15, UBASH3A, ALKBH8, MAP3K7CL, SQOR, FKBP9, HSF2, ZNF606, TSPO, ZNF430, TMEM156, DNASE1L1, GPRASP1, ACVR1B, SMARCAD1, SRPK1, ACSS2, ROPN1L, OPLAH, NSG1, FLT3LG, KIF3A, ETS2, ANKRD46, DACH1, PMS1, UNC5CL, DAAM2, P2RY10, RNASEH2B, MAP3K4, TTC39C, MCUB, GLIPR2, PIM3, AK5, ALPL, EEIG1, LPCAT2, S100A11, ALOX5AP, OLFM4, PPM1M, PLD1, NT5E, PRKCQ, FGFBP2, WDR89, ZIK1, S100A6, IL2RB, UBE2F, UBA2, FANCF, SERPINB8, YPEL1, SKAP1, NOL11, POR, SRA1, SUMF2, TOR1A, STAT4, HIP1, NLRC4, SSH1, AMIGO2, CKLF, RAB13, CSF2RA, ASAP1, KDM2B, MAP3K20, KLRC3, GRB10, CST7, SHPRH, MFN2, GLA, LEPROTL1, GIMAP6, SLC38A1, EIF2A, TIMP1, FBXO21, SIRPA, ZNF329, ID3, GPR160, LANCL1, ADGRG3, TMEM14A, LHFPL2, JDP2, ZNF677, SH2D1B, SCML1, NCALD, MANSC1, OSGEPL1, TMC8, MMP9, CD3E, METTL9, TDRD3, FGR, DNAJA3, LAX1, C1RL, RUNX3, ZNF708, F5, SACS, TKTL1, NLRC3, FPR1, GPR183, MLLT3, DZIP3, BMX, ARL8A, CRTAM, FCRL3, ZNF91, TSPAN13, BLOC1S4, CPEB4, HLA-DMB, MTMR3, RGL4, PALB2, RBBP6, ZNF766, GSR, KLRC4, TRIB1, TAGAP, EMILIN2, LTB4R, SYTL2, NMT2, VEZT, SLC40A1, S100A12, RSAD1, GALNT14, TMEM165, PLOD1, NAIP, APH1B, BCL11B, H2BC12L, BORCS8, IL18R1, STOM, BUB3, DNAJC30, HMG20A, PGS1, GNPDA2, HLA-DMA, TENT4A, FAM53C, CYP2R1, GIMAP1, CEP290, PGD, SIGLEC9, BLOC1S1, BRI3, MRPS25, RNF125, RALB, ZNF302, TESPA1, BIN1, NOL8, LTF, ZNF529, MCTP1, CACNA2D3, EOMES, STXBP2, CORO2A, ATR, ZNF550, DHRS13, LAT, LBH, ARHGEF18, FCAR, CNIH4, SLC30A4, P2RX1, CMPK1, ZNF438, CEP78, GRINA, RAB32, LPIN1, EID3, CEBPB, FLOT2, RCAN3, IGIP, ZBTB14, ATOSA, MCCC1, NAP1L1, MRPS27, CCR3, SPI1, CTSA, ARRB2, MKNK1, FLVCR2, CYB561A3, PNOC, CCR1, IL1RN, MOAP1, ASPH, RASGRP4, EXOSC6, BLCAP, PGAP3, ZNF260, ANXA3, ADK, IQCB1, CLEC5A, LRRN1, CD2, MYL6, PEBP1, INPP4B, KLHDC1, PPP1R3B, ALOX5, GIMAP7, KIF1B
Column: 12879_2022_7056_MOESM3_ESM.xlsx-differentially_expressed_mRNA-Symbol
Caption: According to screening criteria of FDR < 0.01 and |Combined.ES|> 1.5, a total of 84**3**  Additional file 3: Table S1. All DEmRNAs

Genes (434): FBL, MACROD2, MBLAC2, MARCKSL1, RBM26, XCL1, NT5E, FCER1A, NAP1L1, LETMD1, TSEN54, RCAN3, ZNF266, LRRN3, CMPK1, C5orf63, ABHD10, CREBZF, CD27, ZBTB33, MEAF6, PTCH1, THEMIS, CACNA2D3, MS4A1, TRMT11, ZNF600, TARS3, ARL14EP, MPRIP, DZIP3, NIPA1, MOAP1, GCC2, MAP3K7CL, WDR75, PTGDR, EBAG9, ZNF248, KLRB1, HNRNPA0, GPRASP1, PLCXD2, TSPAN3, KLRF1, BCL11B, ACADSB, NSG1, IGIP, MCCC1, ZNF121, CHD6, SERINC5, TRMT61B, YPEL1, EEIG1, PKIA, PMS1, SACS, ZDHHC21, FCRL3, CTSW, ZIK1, SSBP2, TSPYL1, ZNF570, TESPA1, TGFBR3, ECI2, RFTN1, SYTL2, TASP1, AMIGO1, ZNF329, TBC1D9, GIMAP7, DIPK1A, ZNF337, NOG, ACKR3, BLCAP, ITK, EVL, CASD1, KLRC4, N4BP2L1, CD160, BIN1, NDFIP2, AMIGO2, KPNA5, SLC38A1, PJA1, DENND11, SCFD2, BBS2, ZNF331, ZZZ3, DET1, HMCES, EPHX2, SPOCK2, ZBTB14, KLF12, ZNF766, IKZF2, URI1, POGLUT1, CBX7, ZBTB5, ZNF430, TAGAP, ARHGEF9, SAMD3, PYHIN1, NUP35, ZNF571, ZC3H12D, AKAP11, ETS1, UBE2Q2, UHRF2, ATOSA, IL10RA, GIMAP6, ATP8B2, HMGN4, PRKACB, MLLT11, NLRC3, TSPAN13, RUFY3, ZNF606, OSBPL3, ZFP3, TTC39B, ANKRD46, ARL4C, FLT3LG, PUM2, AGK, COQ10A, USP45, KIF3A, ZNF506, HLA-DPB1, UST, MAP3K4, RSAD1, ZNF550, RPUSD2, RBM4, ZNF146, VSIG1, WDR89, UNC5CL, SIRPG, GNPDA2, NBDY, ZXDB, FANCF, TKTL1, BCAS4, ZNF84, TMEM156, CFAP97, PGAP3, NCOR2, TDRD3, CRY1, LAT, IL27RA, NOL11, LDLRAP1, HIBADH, LY9, NMT2, THAP12, GRAMD1C, CCDC50, DENND4C, KLRD1, MAK16, BUB3, ZBTB25, SHPRH, RORA, ZFP82, TIAM1, TTC39C, NCR3, LEPROTL1, BLNK, ZNF26, PEBP1, TNFRSF25, ZNF382, PLXDC1, JADE2, EIF2AK3, FASTKD2, MLLT3, SLC30A4, CTDSPL2, PARP15, CXXC5, STK39, CRTAM, ARMCX5, MDFIC, P2RY10, ZBTB4, TMEM14A, LANCL1, RUNX3, SLC4A7, SUMF2, RNF125, ZNF708, EXOSC6, DYRK2, GATA3, CD3E, HMG20A, ENOSF1, HLA-DMB, CEP78, RBBP6, ATP6V0E2, RNF115, RTL6, ADK, KIAA1671, BOD1, FGFBP2, DCAF17, PLEKHA1, CAMK4, ZNF83, PRAG1, EXTL2, SLC7A6, MAP4K1, RNASEH2B, DENND2D, TSHZ1, NELL2, TMEM109, ARHGEF18, LCK, EOMES, TARBP1, MRPS25, MRPS27, RTN1, MAGEH1, MEF2C, TC2N, RPL15, PCSK5, ZNF706, EIF3F, DNAJC30, EIF2A, PGRMC2, ABHD15, ATR, ZNF419, PPP3CC, PATZ1, ID3, ESYT1, ARHGAP5, KLRG1, BLOC1S4, CCR3, ZNF677, SH2D1A, SHQ1, ELP2, IQCB1, DNAJC24, SKAP1, GARRE1, BIRC3, TOX, FAM117B, TRIM32, HLA-DPA1, EEF2, CDC25B, EID3, CD2, LBH, HMGN3, GALNT12, ODF2L, NSMCE3, CREBL2, SLC16A10, KLHDC1, TENT4A, LIPT1, BTAF1, NOL8, RPS6KA5, SLC41A3, NCALD, XPO4, CHIC1, ITM2A, ZNF540, ZNF302, UBA2, STAT4, LRATD2, ST6GAL1, GPATCH11, VPS51, ZAP70, SH2D1B, RFX7, AK5, GZMK, ZNF831, KDM2B, OXCT1, DNAJA3, VPS13A, GIMAP1, GPR18, HLA-DRA, RAB30, CD96, ZNF420, TRAT1, MCUB, CYP2R1, TBP, LRIG2, CYP2U1, KLRC3, SMARCAD1, LYRM7, MRPS30, MAN1C1, PEX3, NT5DC1, TMC8, PRKCH, HSF2, EML6, DDX18, SLAMF6, CHMP7, MALT1, GSPT2, TMEM263, TRIB2, SH3YL1, FYN, FMNL3, TBC1D4, PALB2, MPHOSPH10, PNOC, ATXN10, LEF1, SLC66A3, SBK1, GPR183, RPL23A, CCL28, CEP290, KLHL3, GCSAM, GNLY, TMEM243, CLEC2D, CCNL2, ALKBH8, PAQR8, DDHD2, IL2RB, MEGF6, ZNF253, ZNF664, CYB561A3, GCFC2, DHRS3, THOC1, LPIN1, BACH2, HLA-DMA, LRPPRC, TMEM203, QRSL1, PTPN4, VEZT, CD247, PPP1R2, DIS3L2, FCMR, PCYOX1L, FBXO21, CAAP1, UBASH3A, PHC1, ZNF260, UPF3A, IL7R, MYBL1, HVCN1, ZNF529, TRAF5, RFX5, CCR6, TMEM42, OSGEPL1, ZNF91, INPP4B, STMN3, GOLGA8A, PRKCQ, LAX1, RASGRP1, SCML1, CD1C, ENPP5, SMYD2, PITPNC1, ERMP1, TPD52, PHF10
Column: 12879_2022_7056_MOESM3_ESM.xlsx-Down-Symbol
Caption: According to screening criteria of FDR < 0.01 and |Combined.ES|> 1.5, a total of 84**3**  Additional file 3: Table S1. All DEmRNAs

Genes (371): CORO2A, TMEM120A, LTF, TLR8, CD177, ROPN1L, COLGALT1, IRAK3, TDRD9, CNIH4, ARL4A, CMTM4, NSUN7, ATXN1, RAB7A, SAMSN1, AGTRAP, H3C8, TFE3, JUNB, WIPI1, FAR2, LDLR, CEACAM8, LRG1, H2BC12, GRAMD1A, NQO2, MTMR3, MCTP1, FPR1, CD59, BORCS8, KIAA0930, FLOT2, FCER1G, SLA, EXOC6, ITGAM, MTF1, GLIPR2, JAK3, CCPG1, TIMP2, GNA15, SLC26A8, CDC42EP3, RALB, S100A9, ST3GAL2, TMT1B, DRAM1, RAB13, ANXA3, CDKN2D, S100A6, BST1, CD82, HK3, LILRB1, DACH1, TP53I3, GYG1, ZNF438, ENTPD7, ATP6V0D1, IFNGR1, DCTN2, PLIN3, PGD, UBTD1, ACVR1B, STK3, DDAH2, FES, TSPO, RBM47, OLFM4, MAFG, CST7, ACTR1A, SLPI, LRRN1, IFITM3, STAT3, NLRC4, PPM1N, FCAR, B3GNT5, LILRB3, BCL2A1, MAP2K6, STOM, PELO, BASP1, MBOAT2, CTSA, MANSC1, ASPH, H1-2, SLC2A3, FLVCR2, IL18R1, SPTLC2, MS4A4A, LRRFIP2, CDA, IL1RN, P2RX1, NCF4, IL1R2, H2BC12L, ASAP1, MAPK14, FGR, KLF7, STXBP2, PPM1M, TLR2, LIN7A, CEACAM3, RETN, SLC36A1, ATP9A, MGST1, APH1B, TSHZ3, TOR1A, NIBAN1, METTL9, CEACAM4, PROK2, G0S2, HP, WSB1, ADAM9, C1RL, DAAM2, CA4, CKAP4, NAIP, C5AR1, GCLM, GRN, C3AR1, PFKFB2, TCN1, MFN2, MKNK1, RNASE2, RAB32, IGSF6, RAB31, MAP3K20, ATF7, DNAJC5, SERPINB1, ARRB2, IL10, ATP6V1C1, CEBPD, BATF, SIPA1L2, PRKACA, TRIM25, PADI2, TLR5, TIMP1, CTSD, ACSS2, CPEB4, BRI3, ETS2, KREMEN1, HGF, FAM20A, CSF2RA, IL18RAP, MMP8, MGAM, ARL11, NARF, KMT5A, SERPINB8, PRKCD, SQOR, SPI1, SULT1B1, OSCAR, AGFG1, ARL8A, RAB20, HDAC4, FOSL2, PPP1R3B, PLBD1, ALOX5, KCNE1, GSR, B4GALT5, CD63, LILRA5, LATS2, CAMKK2, GLT1D1, PNPLA1, PIK3CB, SOCS3, DGAT2, CYB5R1, CARD6, UBE2F, PFKFB4, H2BC9, CEACAM1, GNG5, ZDHHC19, LIMK2, SNX3, BMX, GAS7, UGCG, PLD1, KIF1B, ACER3, RTN3, MCTP2, ALOX5AP, YIPF1, DUSP3, JMJD6, H2BC5, GNS, RAB27A, IFITM2, CAPG, S100A12, FAM53C, MYL6, CCR1, PPP1R3D, SIRPD, PIM3, TMEM165, QSOX1, RASGRP4, LHFPL2, PGS1, WDFY3, GLA, LDHA, CLEC5A, FAM110B, GRINA, SH3GLB1, OPLAH, POR, TRIB1, SRA1, H2AC14, SLC40A1, TOM1, EXOSC4, HCK, SYN2, ARG1, GADD45A, CPD, CEBPB, SLC22A4, CR1, GAPDH, PLOD1, ADM, SORT1, RAB10, DOK3, CKLF, VPS9D1, BCL6, IMPDH1, CD55, MCEMP1, ATP11B, FKBP9, CEBPA, EMILIN2, RAB3D, CYP1B1, SRPK1, FKBP5, PFKFB3, ZDHHC3, CYSTM1, PADI4, RHOG, HK2, SIGLEC9, GPR84, RRAGD, AQP9, MSRB1, ACSL1, NFIL3, TBC1D2, DHRS13, MARCKS, EIF4G3, RALGAPA2, LCN2, SIRPA, PLP2, CFLAR, GPR160, HEBP2, LMO2, MAP1LC3B, SIGLEC5, PYGL, PLSCR1, ANO10, LILRA6, OSM, NDST2, SEMA4A, ALPL, SCPEP1, FLOT1, PSTPIP2, ADGRG3, SSH1, ATP11A, TXN, GRB10, LMNB1, DYSF, PDLIM7, HIP1, S100P, LPCAT2, FGD4, FTL, SLC11A1, OLAH, MMP9, IL17RA, IL10RB, MTX1, USB1, TMUB2, LTB4R, PGLYRP1, DNASE1L1, PLEKHO2, RBPJ, FHIP1B, SERPINA1, ANKRD22, ST6GALNAC3, NFE2, F5, S100A11, GALNT14, CLEC4D, BLOC1S1, RGL4, SHKBP1, VNN1, UPP1, UBAP1, JDP2
Column: 12879_2022_7056_MOESM3_ESM.xlsx-Up-Unnamed_1
Caption: According to screening criteria of FDR < 0.01 and |Combined.ES|> 1.5, a total of 84**3**  Additional file 3: Table S1. All DEmRNAs

Paper: PMC8772133
